Paper: PMC7829551
Gene lists read by software from the paper's tables and supplementary files (Rummagene). Names were converted to human gene symbols, whatever the organism studied; row order is not kept.

Column: fcell-08-615071.nxml--Genes
Caption: dysregulation of m6A methyltransferase compared with normal breast tissues, although m6A methyltransferase levels vary (**Table 1**)  Different expression levels and potential prognostic value of m6A modulators in breast cancer (BC)METTL3METTL14WTAPRBM15RBM15BKIAA1429METTL16FTOALKBH5YTHDF1YTHDF2YTHDF3YTHDC1HNRNPCHNRNPA2B1
Genes (15): METTL3, METTL14, ALKBH5, YTHDF3, YTHDF1, VIRMA, HNRNPC, HNRNPA2B1, FTO, YTHDC1, METTL16, YTHDF2, RBM15, WTAP, RBM15B
